Paper: PMC4946896
Source: Rummagene, which extracts columns of genes from supplementary tables. Genes are given as human symbols even where the study used another organism, and not in the table's order.

Column: elife-15175-supp2.xlsx-Supplementary_File_2-Unnamed_3
Caption: from the cysts was 222 ng (interquartile range (IQR) of 53 to 3120 ng) (**Supplementary file 2**)  Mutations identified in cyst fluids and associated tumors.DOI: http://dx.doi.org/10.7554/eLife.15175.010
Genes (8): BRAF, KRAS, NRAS, PIK3CA, PIK3R1, PPP2R1A, PTEN, TP53

Column: elife-15175-supp3.xlsx-Supplementary_File_3-Supplementary_file_3_Primer_sequences_used_in_multiplex_assay
Caption: amplify 133 regions, covering 9054 distinct nucleotide positions within the 17 genes of interest (**Supplementary file 3**)  Primer sequences used in multiplex assay.DOI: http://dx.doi.org/10.7554/eLife.15175.011
Genes (17): AKT1, APC, BRAF, CDKN2A, CTNNB1, EGFR, FBXW7, FGFR2, KRAS, MAPK1, NRAS, PIK3CA, PIK3R1, POLE, PPP2R1A, PTEN, TP53
